Gene lists read by software from the paper's tables and supplementary files (Rummagene). Names were converted to human gene symbols, whatever the organism studied; row order is not kept.

Genes (8): BDNF, EZH2, HDAC1, IGF2, PAK1, PAK2, PAK3, PITX1
Column: 12264_2023_Article_1074.nxml--Primer
Caption: was determined on the linear phase. Relative gene expression fold difference was calculated by **2**  Primer sequences for q-PCRPAK1PAK2PAK3HDAC1BDNFUbe3CAdora2bHoxA1Slc6a4PITX1IGF2EZH2

Paper: PMC10533778
